Source: Rummagene, which extracts columns of genes from supplementary tables. Genes are given as human symbols even where the study used another organism, and not in the table's order.

Genes (413): AACS, ABCD3, ABTB3, ACOT7, ACOT8, ACSBG1, ACSL5, ACTA1, ADNP, AFDN, AHCTF1, AJAP1, AKAP11, AKAP5, AKAP9, ALDH1A1, AMD1, ANK3, ANKH, ANLN, APOD, AQP4, ARFGEF3, ARHGEF11, ARID2, ARPC5L, ARRDC3, ASPHD1, ASPHD2, ATP2A2, ATP2B1, ATP5MC1, AUTS2, AXIN1, AXL, B4GALNT4, BABAM2, BAHCC1, BAIAP2, BMAL1, BMPR1A, BRD3, BRWD1, C12orf57, C1QL2, CABLES2, CACNB2, CACNB4, CADPS, CAMK1, CAPN10, CCNL1, CCNT2, CD59, CDC14B, CDH8, CDK4, CDKAL1, CDKN1C, CEP152, CEP170, CHD5, CHMP2A, CHMP4B, CLK1, CMAS, CNNM2, CNOT6, COG1, COPG2, COPS4, COPS5, CORO1A, CORT, CRACD, CREBBP, CRYZL1, CSPP1, CSRP2, CTNNA2, CTTNBP2, DAAM1, DAG1, DAZAP2, DBN1, DBP, DGKB, DHRS7B, DIRAS2, DIXDC1, DUSP3, DUSP6, DYNLT3, DZIP1, EDNRB, EEF1A1, EEF1A2, EEF1B2, EFNB1, EGR1, ELAVL2, ELMO1, ELOVL1, EMSY, ENPP2, EPB41L2, EPHB2, EVI2A, EXOC7, FABP5, FAHD2A, FAM20A, FAM20B, FBXO31, FBXO42, FCHO2, FGF12, FLOT1, FNBP1L, GABARAPL1, GABRG2, GAD1, GART, GATAD2B, GBA1, GCC2, GDPD5, GEMIN4, GHITM, GLRX5, GLUD1, GLUD2, GNG3, GNL3L, GOSR2, GPC5, GPR17, GPRC5B, GRN, GTPBP3, GUK1, GYG1, HAGH, HDAC2, HEBP1, HEXIM1, HS6ST2, HSDL1, IARS1, ICAM5, ID4, IDH1, IDH3A, IFT81, IGSF1, IL18, IL4I1, ILF3, ING4, INPP5F, INTS6L, ITM2B, JUNB, KALRN, KATNA1, KCNH2, KCNK1, KCNMA1, KCTD12, KCTD4, KCTD5, KHSRP, KIF1B, KLHDC4, KPNA1, LAMP2, LARP6, LASP1, LEMD2, LGI2, LIN7A, LMNB2, LMTK2, LRRC3, LRRC49, LRRK2, LY6E, M6PR, MACF1, MAN1A1, MAPK10, MARCKSL1, MAST2, MAX, MBNL2, MDH1, ME1, METRN, MGP, MIDN, MLLT3, MMP24, MNDA, MOBP, MOCS2, MRPL2, MRPL28, MRPL34, MTCH1, MXD4, MYEF2, MYLK, MYO5A, MYT1L, NAPA, NASP, NBL1, NCAM1, NCBP2, NDRG2, NDUFA5, NDUFB9, NDUFS2, NDUFV3, NFAT5, NFATC3, NFIB, NFIL3, NGEF, NIPBL, NLK, NOP53, NPC1, NPTN, NRP1, NRXN3, NT5DC2, NTNG1, NTRK2, NTSR2, NUCB1, NUCLEOLIN, OCRL, OLIG1, OSBPL1A, OTUD4, OTX1, OXCT1, OXR1, PAFAH1B3, PARD6G, PCDH20, PCDH9, PCMT1, PCMTD2, PCNX2, PCSK2, PDE1A, PDE4DIP, PDLIM2, PDSS1, PEF1, PHC2, PHF14, PHF20L1, PHF6, PHKG2, PHYHIP, PIGO, PIK3R1, PIK3R3, PLD3, PLLP, PLP1, PLPP2, PLXNA2, PLXNC1, POLR1D, POLR1H, PPFIBP1, PPM1F, PPP3CA, PRKCZ, PRMT8, PRPF38B, PSIP1, PTBP1, PTPRB, PTPRD, PVALB, R3HDM1, RAB33A, RAB33B, RAB3A, RAB3D, RAD52, RAPGEF4, RASAL1, RASGRF1, RASGRP1, RB1, RBBP9, REV3L, RGS12, RNF182, RO60, RPL12, RPL27A, RPL29, RPL35A, RPL36, RPL4, RPL5, RPL7A, RPS12, RPS13, RPS6, RTN1, RTN4, RUNX1T1, SANBR, SBF1, SCAMP2, SCG2, SCN3A, SCRG1, SDHB, SEC24B, SEC61A1, SERPINF1, SERPINI1, SERTAD2, SETD2, SH3GLB2, SHPRH, SLC1A2, SLC23A2, SLC25A14, SLC25A3, SLC29A4, SLC2A14, SLC2A3, SLC30A3, SLC32A1, SLC35E3, SLC35F3, SLC39A10, SLC39A6, SLC4A7, SLC5A5, SLC6A9, SMAD1, SNAP29, SNCA, SNX1, SNX10, SNX17, SPAG9, SPARCL1, SPOCK3, SPSB3, SRM, ST8SIA3, STUB1, STX1A, STXBP1, SV2B, SYNPO, SYT1, TAF13, TCP1, TGFBR1, TGM2, TIA1, TMEM38A, TMEM43, TMEM53, TMEM97, TNKS, TNRC6A, TOP1, TPPP, TRAPPC2, TRIOBP, TRPS1, TUFT1, TXNDC5, TXNL4A, UBAP2, UBE2E2, UNC13C, USP1, USP2, UXT, VIP, VPS53, VXN, WDR17, WNK2, YLPM1, YTHDC1, YWHAB, ZBTB33, ZBTB41, ZCCHC7, ZDHHC14, ZFP37, ZNF292, ZNF445, ZNF496, ZNF644, ZNF655, ZNG1B
Column: elife-17915-supp1.xlsx-1C_-_Top_turning_genes-HGNC_symbol
Caption: of TTTPs occurred (and refer to this as the Peak Gene Turning (PeGeT) score) (**Supplementary files 1a and 1b**)  (a) Human PEGET scores. (b) Mouse PEGET scores. (c) Set of genes that were found to have the top PEGET scores in both human and mouse. (d) Post-synaptic proteome gene sets. (e) Annotated table of proteins differentially expressed with age as well as the assigned functional classes used to determine enrichments. (f) Disease gene sets

Genes (1422): AAK1, AARS1, AASDHPPT, ABCB8, ABCD1, ABCD3, ABCF3, ABHD16A, ABI1, ABI2, ABLIM1, ABLIM2, ABLIM3, ABR, ACAA1, ACACA, ACAT1, ACBD5, ACKR1, ACLY, ACO2, ACOT13, ACOT7, ACOT8, ACP1, ACSL3, ACSL4, ACSL6, ACTB, ACTN1, ACTN2, ACTN3, ACTN4, ACTR1A, ACTR1B, ACTR2, ACTR3, ACYP2, ADAM22, ADAM23, ADD1, ADD2, ADD3, ADGRB1, ADGRL1, ADGRL3, AFDN, AFG3L2, AGAP1, AGAP2, AGAP3, AGK, AGL, AGPAT5, AHCY, AHCYL1, AHNAK, AHSA1, AIFM3, AIP, AK1, AK3, AK5, AKAP12, AKR1A1, AKR1C1, AKR1C2, AKR7A2, ALDH16A1, ALDH1L1, ALDH2, ALDH3A2, ALDH4A1, ALDH5A1, ALDH6A1, ALDH7A1, ALDOA, ALDOC, AMER2, AMPD2, AMPH, ANK1, ANK2, ANK3, ANKFY1, ANKRD24, ANKS1B, ANXA1, ANXA11, ANXA2, ANXA5, ANXA6, ANXA7, AP1B1, AP1G1, AP1M1, AP1S1, AP2A1, AP2A2, AP2B1, AP2M1, AP2S1, AP3B1, AP3B2, AP3D1, AP3M2, AP3S1, AP3S2, APC, APOD, APOE, APOL2, APOOL, APPL1, APPL2, AQP1, AQP4, ARCN1, ARF1, ARF3, ARF5, ARFGAP2, ARFGEF2, ARHGAP1, ARHGAP21, ARHGAP23, ARHGAP26, ARHGAP35, ARHGDIA, ARHGEF2, ARHGEF7, ARPC2, ARPC3, ARPC4, ARRB1, ATAD1, ATAD3A, ATAT1, ATIC, ATL1, ATL2, ATP12A, ATP13A1, ATP1A1, ATP1A2, ATP1A3, ATP1A4, ATP1B1, ATP1B2, ATP2A1, ATP2A2, ATP2B1, ATP2B2, ATP2B3, ATP2B4, ATP4A, ATP5F1A, ATP5F1B, ATP5F1C, ATP5F1D, ATP5ME, ATP5MF, ATP5MG, ATP5MK, ATP5PB, ATP5PD, ATP5PO, ATP6V0A1, ATP6V0D1, ATP6V1A, ATP6V1B2, ATP6V1C1, ATP6V1D, ATP6V1E1, ATP6V1E2, ATP6V1G1, ATP6V1G2, ATP6V1H, ATP8A1, ATP8A2, ATXN10, AUH, B3GAT3, BAG3, BAG5, BAG6, BAIAP2, BASP1, BCAN, BCAS1, BCKDK, BCR, BEGAIN, BIN1, BLVRB, BRSK1, BSG, BSN, BTBD17, C1QBP, C1QC, C1orf198, C2CD4C, C2CD5, C2orf72, C3, CA1, CA2, CA4, CACNA2D1, CACNA2D2, CACNB1, CACNB3, CACNB4, CACYBP, CAD, CADPS, CALCOCO1, CALM2, CALM3, CAMK2A, CAMK2B, CAMK2D, CAMK2G, CAMKK1, CAMKK2, CAMKV, CAMSAP3, CAND1, CAND2, CAP1, CAP2, CAPG, CAPN1, CAPN5, CAPZA1, CAPZA2, CAPZB, CASK, CASKIN1, CBR1, CBR3, CC2D1A, CCDC124, CCDC127, CCDC22, CCDC93, CCNY, CCT2, CCT3, CCT4, CCT5, CCT6A, CCT6B, CCT7, CCT8, CD59, CD9, CDC42, CDC42BPA, CDC42BPB, CDC42EP4, CDH10, CDH13, CDH2, CDH4, CDK18, CDK5, CDK5RAP3, CDKL5, CEND1, CEP170B, CFL1, CFL2, CHCHD3, CHCHD6, CHL1, CHMP1A, CHMP4B, CISD1, CIT, CKAP4, CKAP5, CKB, CKMT1B, CLASP1, CLASP2, CLIP2, CLIP3, CLTA, CLTB, CLTC, CLU, CMC1, CMPK1, CNDP2, CNP, CNTN1, CNTN2, CNTNAP1, CNTNAP2, COASY, COG3, COPA, COPG1, COQ10B, CORO1A, CORO1B, CORO1C, CORO2A, CORO2B, COX4I1, COX5A, COX5B, COX6B1, COX6C, COX7A2L, COXFA4, CPNE5, CPNE6, CPT1A, CRACDL, CRAT, CRIP2, CRKL, CRMP1, CRTAC1, CRYAB, CRYM, CRYZ, CS, CSE1L, CSNK1D, CSNK1E, CSNK2A1, CSNK2A2, CSRP1, CST3, CTBP1, CTNNA1, CTNNA2, CTNNB1, CTNND1, CTNND2, CYB5R1, CYBRD1, CYCS, CYFIP1, CYFIP2, CYLD, CYRIA, CYRIB, CYTH2, CYTH3, DAAM1, DAAM2, DAB2IP, DAD1, DARS1, DBN1, DBNL, DBT, DCAKD, DCLK1, DCLK2, DCTN1, DCTN2, DCTN3, DCTN4, DCX, DDAH1, DDOST, DDRGK1, DDX1, DDX17, DDX3X, DDX6, DECR1, DECR2, DES, DGKB, DGLUCY, DHX30, DIP2B, DIRAS2, DLAT, DLD, DLG1, DLG2, DLG3, DLG4, DLGAP1, DLGAP2, DLGAP3, DLGAP4, DLST, DMTN, DMWD, DMXL2, DNAJA1, DNAJA2, DNAJA3, DNAJB1, DNAJB2, DNAJB4, DNAJB6, DNAJC11, DNAJC13, DNAJC19, DNAJC6, DNM1, DNM1L, DNM2, DNM3, DOCK1, DOCK10, DOCK2, DOCK3, DOCK4, DOCK5, DOCK9, DPM1, DPP6, DPYSL2, DPYSL3, DPYSL4, DSP, DST, DSTN, DTNA, DUSP3, DYNC1H1, DYNC1I1, DYNC1I2, DYNC1LI1, DYNC1LI2, DYNLL1, DYNLL2, DYNLRB1, DYNLRB2, ECI2, EDARADD, EEA1, EEF1A1, EEF1A2, EEF1D, EEF1G, EEF2, EFHD2, EFR3A, EFR3B, EHD1, EHD3, EHD4, EIF2AK2, EIF2S1, EIF3C, EIF4A2, EIF4G1, ELFN2, ELMO2, EMC1, EMC2, EMC4, ENO1, ENO2, ENO3, ENPP6, EPB41, EPB41L1, EPB41L2, EPB41L3, EPB42, EPHA4, EPPK1, EPRS1, EPS15L1, EPX, ERBIN, ERC1, ERC2, ERLIN1, ERLIN2, ESYT1, ESYT2, ETFB, EVL, EXOC1, EXOC2, EXOC3, EXOC4, EXOC5, EXOC6, EXOC6B, EXOC7, EXOC8, EZR, FAAH, FABP3, FABP7, FAM107A, FAM171A1, FAM241B, FAM81A, FARP1, FARSA, FARSB, FASN, FBXO2, FBXO41, FDPS, FGB, FGF2, FGG, FH, FIS1, FKBP15, FKBP1B, FKBP4, FKBP8, FLII, FLNA, FLOT1, FLOT2, FMN2, FMNL1, FMNL2, FMNL3, FN3K, FRYL, FSCN1, FSD1, FTH1, FXR2, FYN, G6PD, GABARAPL2, GABBR1, GABBR2, GABRA1, GABRA4, GAK, GAP43, GAPDH, GAPVD1, GAS7, GDAP1, GDAP1L1, GDI1, GDI2, GFAP, GGA3, GIPC1, GIT1, GJA1, GK, GLG1, GLIPR2, GLOD4, GLS, GLUD1, GLUL, GNA11, GNA13, GNA14, GNAI1, GNAI2, GNAI3, GNAO1, GNAQ, GNAS, GNAZ, GNB1, GNB2, GNB4, GNB5, GNG12, GNG2, GNG3, GNG7, GNL1, GNPAT, GOLGA7B, GOLGB1, GOT1, GOT2, GPC1, GPD2, GPHN, GPI, GPR158, GPRC5B, GPRIN1, GPSM1, GPX1, GPX4, GRHPR, GRIA1, GRIA2, GRIA3, GRIA4, GRIN1, GRIN2A, GRIN2B, GRIN2D, GRK2, GRM2, GRM5, GSK3B, GSN, GSTK1, GSTM2, GSTM3, GSTO1, GSTP1, GUK1, HACD3, HADH, HADHA, HADHB, HAPLN1, HAPLN2, HARS2, HCK, HDLBP, HECW1, HECW2, HGS, HIBCH, HIGD1A, HIP1, HIP1R, HK1, HMOX2, HNRNPA1, HNRNPK, HNRNPM, HOMER1, HOMER2, HOOK3, HPCA, HSD17B12, HSD17B4, HSDL1, HSDL2, HSP90AA1, HSP90AB1, HSP90B1, HSPA12A, HSPA1A, HSPA1B, HSPA1L, HSPA2, HSPA4, HSPA4L, HSPA5, HSPA6, HSPA8, HSPA9, HSPB1, HSPB8, HSPD1, HSPH1, HTT, IARS1, ICAM5, IDH2, IDH3A, IGSF21, IGSF8, IMMT, IMPA1, INA, INF2, IPO5, IPO7, IQGAP1, IQSEC1, IQSEC2, IQSEC3, IRGQ, ITSN1, ITSN2, JUP, KALRN, KANK2, KARS1, KBTBD11, KCNAB2, KCNQ2, KCTD12, KCTD16, KCTD8, KGD4, KIAA0408, KIAA0513, KIAA1217, KIAA1549, KIAA1549L, KIF1A, KIF20B, KIF21A, KIF2A, KIF2B, KIF2C, KIF3A, KIF5A, KIF5B, KIF5C, KLC1, KLC2, KPNA1, KPNB1, KRAS, KTN1, L1CAM, LAMTOR1, LANCL1, LANCL2, LAP3, LASP1, LCP1, LDHA, LDHB, LETM1, LGALS8, LGI1, LIMA1, LIMCH1, LIN7A, LIN7B, LIN7C, LINGO1, LIPE, LLGL1, LMNB2, LMO7, LMTK2, LMTK3, LONP1, LRP1, LRPPRC, LRRC40, LRRC47, LRRC57, LRRC59, LRRC7, LRRC73, LRRC8A, LRSAM1, LSAMP, LY6H, LYN, LYNX1, MACF1, MACROD1, MADD, MAG, MAGI2, MAOA, MAOB, MAP1A, MAP1B, MAP1LC3A, MAP2, MAP2K1, MAP2K2, MAP4, MAP6, MAP6D1, MAP7D1, MAPK1, MAPK3, MAPK8IP3, MAPRE1, MAPRE2, MAPRE3, MAPT, MARCKSL1, MARK1, MARK2, MBP, MCCC2, MDH1, MDH2, MFF, MFN2, MINK1, MOG, MPO, MPP1, MPP2, MPP7, MPRIP, MRAS, MSN, MT-CO2, MTARC2, MTCH1, MTCH2, MTDH, MTHFD1, MTHFD1L, MTX1, MVP, MYCBP2, MYH10, MYH11, MYH14, MYH9, MYL6, MYL6B, MYO18A, MYO1B, MYO1C, MYO1D, MYO1E, MYO1F, MYO5A, MYO6, NAP1L4, NAPA, NAPB, NAPG, NCALD, NCAM1, NCAM2, NCAN, NCDN, NCKAP1, NCKAP1L, NCKIPSD, NDRG1, NDRG2, NDUFA10, NDUFA12, NDUFA13, NDUFA2, NDUFA5, NDUFA7, NDUFA9, NDUFB10, NDUFB4, NDUFB6, NDUFB7, NDUFB8, NDUFB9, NDUFS1, NDUFS2, NDUFS3, NDUFS6, NDUFS7, NDUFV1, NDUFV2, NEBL, NEFH, NEFL, NEFM, NEGR1, NEO1, NFASC, NHERF2, NINJ2, NIPSNAP1, NIPSNAP2, NLGN2, NME1, NME3, NNT, NOMO1, NPEPPS, NPM1, NPTN, NPTX1, NRAS, NRCAM, NRN1, NRXN1, NRXN3, NSF, NSFL1C, NT5C1B, NT5E, NUDCD2, NUMBL, OGDH, OGDHL, OGT, OLA1, OLFM1, OMG, OPA1, OPCML, OXCT1, OXR1, PABPC1, PABPC4, PACS1, PACSIN1, PACSIN2, PADI2, PAICS, PAK1, PALM, PALM2AKAP2, PARK7, PARP1, PBXIP1, PC, PCBP1, PCBP2, PCCA, PCDH1, PCLO, PCMT1, PDCD6IP, PDE1A, PDE2A, PDE8A, PDHA1, PDHB, PDHX, PDIA3, PDIA6, PDK3, PDPK1, PDXK, PDXP, PEA15, PEBP1, PEX11B, PFKL, PFKM, PFKP, PFN1, PGAM1, PGAM5, PGD, PGK1, PGM2L1, PHACTR1, PHB1, PHB2, PHGDH, PHLDB1, PHYHIP, PI4KA, PIN1, PIP4K2A, PIP4K2B, PIP5K1C, PITPNA, PKM, PKN1, PKP4, PLCB1, PLCB4, PLCD1, PLCD3, PLCG1, PLD3, PLEC, PLEKHA1, PLEKHA5, PLEKHA6, PLGRKT, PLLP, PLP1, PLPBP, PLPP3, PLXNA1, PLXNA2, PLXNA3, PLXNA4, PMVK, PNKD, PNPLA6, POR, PPFIA1, PPFIA2, PPFIA3, PPFIA4, PPIA, PPIB, PPID, PPIL1, PPP1CA, PPP1CB, PPP1CC, PPP1R12A, PPP1R21, PPP1R7, PPP1R9A, PPP1R9B, PPP2R1A, PPP2R5D, PPP3CA, PPP3CB, PRAF2, PRDX1, PRDX2, PRDX5, PRDX6, PREX1, PRKACB, PRKAR1A, PRKAR2A, PRKAR2B, PRKCA, PRKCB, PRKCE, PRKCG, PRKDC, PRKRA, PRMT5, PRODH, PRPH, PRPS1, PRR7, PRRT1, PSD, PSD3, PSMB6, PSMC1, PSMD11, PSMD14, PSMD2, PTK2, PTK2B, PTPN11, PTPN23, PTPRD, PTPRF, PTPRS, PTPRZ1, PURA, PURB, PYCR3, PYGB, PYGM, QDPR, RAB10, RAB11B, RAB11FIP5, RAB13, RAB14, RAB15, RAB18, RAB1A, RAB1B, RAB21, RAB35, RAB3A, RAB3C, RAB3GAP1, RAB3GAP2, RAB4B, RAB5A, RAB5B, RAB5C, RAB6A, RAB6B, RAB7A, RAB8B, RAC1, RALA, RALGAPA1, RANGAP1, RAP1A, RAP1GAP, RAP1GDS1, RAP2C, RAPGEF2, RAPGEF4, RAPH1, RARS1, RASAL1, RASAL2, RASGRF2, RBX1, RDX, REEP5, RELCH, REPS2, RFTN1, RGS7, RHOA, RHOB, RHOG, RHOT1, RHOT2, RIC8A, RIMBP2, RIMS1, RIN1, RMDN3, ROCK1, ROCK2, ROGDI, RPH3A, RPL10A, RPL12, RPL13, RPL13A, RPL14, RPL18A, RPL23A, RPL24, RPL3, RPL30, RPL35, RPL36, RPL38, RPL4, RPL6, RPL7, RPL7A, RPL8, RPL9, RPLP0, RPN1, RPN2, RPS11, RPS13, RPS14, RPS15A, RPS16, RPS17, RPS18, RPS19, RPS25, RPS27, RPS3, RPS3A, RPS5, RPS8, RRBP1, RTCB, RTN1, RTN3, RTN4, RTN4RL2, RUFY3, RYR2, SACM1L, SACS, SAMM50, SAR1A, SBF1, SBF2, SCAI, SCCPDH, SCD5, SCFD1, SCIN, SCRIB, SCRN1, SDCBP, SEC13, SEC14L2, SEC22B, SEC23A, SEC24C, SEC31A, SESTD1, SFN, SFXN1, SFXN3, SFXN5, SGCD, SGIP1, SGSM1, SH3GL1, SH3GL2, SH3GL3, SH3GLB2, SH3PXD2A, SHANK1, SHANK2, SHANK3, SHMT2, SHTN1, SIPA1L1, SIRPA, SIRT2, SKIC2, SKIC3, SLC12A2, SLC12A5, SLC17A7, SLC1A2, SLC1A3, SLC25A1, SLC25A11, SLC25A12, SLC25A13, SLC25A18, SLC25A22, SLC25A3, SLC25A31, SLC25A4, SLC25A46, SLC25A5, SLC25A6, SLC27A1, SLC27A4, SLC2A1, SLC3A2, SLC4A1, SLC4A4, SLC8A2, SLIRP, SLK, SNAP25, SNAP91, SND1, SNPH, SNTA1, SNTB1, SNTB2, SNX1, SNX12, SNX2, SNX27, SNX3, SNX4, SNX5, SNX6, SNX9, SORBS1, SORBS2, SPECC1, SPIRE1, SPTAN1, SPTB, SPTBN1, SPTBN2, SPTBN4, SRC, SRGAP3, SRI, SRPK2, SRPRA, SRPRB, SSBP1, STAT1, STIP1, STK32C, STK38L, STK39, STOM, STOML2, STRAP, STRN4, STUB1, STUM, STX12, STX1A, STX1B, STX4, STX7, STXBP1, STXBP3, STXBP5, SUCLA2, SUCLG1, SV2A, SYN1, SYN2, SYN3, SYNCRIP, SYNE1, SYNGAP1, SYNGR3, SYNJ1, SYNM, SYNPO, SYP, SYT1, SYT5, SYT7, TACC1, TAGLN2, TAGLN3, TALDO1, TAOK1, TAOK2, TARS3, TBC1D17, TBC1D24, TBCB, TBCD, TBK1, TCP1, TCP11L1, TFAM, THEM6, TIMM50, TJP1, TJP2, TKT, TLN1, TLN2, TMEM126A, TMEM245, TMEM256, TMOD1, TMOD2, TNC, TNPO1, TNR, TOLLIP, TOM1L2, TOMM20, TOMM34, TOMM40L, TOMM70, TPI1, TPM1, TPM3, TPM4, TPP1, TPPP, TRAP1, TRAPPC3, TRAPPC9, TRIM2, TRIM3, TRIO, TSC2, TSC22D4, TSG101, TTC7B, TUBA1A, TUBA1B, TUBA4A, TUBB2A, TUBB2B, TUBB3, TUBB4B, TUFM, TWF1, TXNL1, UBA1, UBC, UBE2M, UBE2N, UBE2V2, UBE3C, UBE4A, UBL4A, UBR4, UBXN6, UCHL1, UFL1, UGP2, UNC13A, UPF1, UQCRB, UQCRC1, UQCRC2, UQCRFS1, USO1, USP14, USP15, USP5, USP9X, VAC14, VAMP2, VAMP3, VAPA, VAPB, VARS1, VAT1, VCAN, VCL, VCP, VCPIP1, VDAC1, VDAC2, VDAC3, VGF, VIM, VPS11, VPS16, VPS18, VPS29, VPS33A, VPS35, VPS39, VPS45, VPS4A, VPS52, VPS53, VPS8, VSNL1, VTA1, WASF1, WASF2, WASF3, WASHC4, WASHC5, WASL, WDR1, WDR37, WDR47, WDR48, WDR7, WDR91, WFS1, WIPF2, WNK1, XPO1, XPO7, YARS1, YES1, YWHAB, YWHAE, YWHAG, YWHAH, YWHAQ, YWHAZ
Column: elife-17915-supp1.xlsx-1D_-_Synaptic_Gene_Sets-hPSD

Genes (107): ABLIM1, ABR, ABTB3, ACAT1, ACO2, ACOT7, ADAM22, ADGRA1, ALDOC, ANKS1A, ANKS1B, ARC, ARF3, ARPC4, ATP1B1, ATP5F1A, ATP5F1B, ATP5F1C, ATP5PO, ATP6V0D1, BAIAP2, BEGAIN, CACNG2, CAMK2A, CAMK2B, CAPZA2, CFL1, CLTC, CNP, CPNE7, DLG1, DLG2, DLG3, DLG4, DLGAP1, DLGAP2, DLGAP3, DLGAP4, DSTN, FAM81A, FRMPD3, FSCN1, GDA, GLUL, GNAO1, GPX4, GRIA1, GRIA2, GRIA3, GRIA4, GRIK2, GRIK5, GRIN1, GRIN2A, GRIN2B, GRIN2D, IQSEC1, IQSEC2, KALRN, KCNA1, KCNA2, KCNA3, KCNA4, KCNAB1, KCNAB2, KCNJ10, KCNJ4, LGI1, MAPK1, MSRB2, NHERF1, NRXN1, NSF, PARK7, PCBP1, PDHA1, PDHB, PGAM5, PGK1, PHB2, PLP1, PLPP3, PPP3CA, PPP3CB, PRDX1, PRDX2, PRRT1, RAC1, RPS14, RPS3, SDHA, SEPTIN11, SEPTIN5, SFXN3, SLC1A2, SLC25A4, SLC25A5, SLC4A4, STX1B, STXBP1, SUCLA2, SYNGAP1, SYT1, TUBB6, VDAC1, VDAC2, YWHAE
Column: elife-17915-supp1.xlsx-1D_-_Synaptic_Gene_Sets-PSD95_Binding

Genes (691): ABCG4, ABHD12, ACCSL, ACKR1, ACO1, ACOT6, ACSL4, ACSL5, ACTA2, ACTL7B, ACTN1, ADAMTS1, ADAMTS10, ADAMTS3, ADAMTS6, ADCY7, ADCYAP1, ADGRE1, ADGRE3, ADGRF4, ADGRL2, AFG2A, AHNAK2, AK9, AKAP9, AKT1, AKTIP, ALAS1, ALCAM, ALDH16A1, ALDH1A1, ALDH1L2, ALDH5A1, ALMS1, ALOX15, ALS2CL, AMZ1, ANAPC5, ANK1, ANK3, ANKRD22, ANKRD50, ANO9, AOX1, AP2A2, AP3D1, APOL5, ARAP1, ARFGEF3, ARHGEF10, ARHGEF11, ARHGEF15, ARHGEF38, ARID1B, ARID2, ARRDC1, ARSL, ASAP1, ASH1L, ASTL, ASXL1, ATG12, ATP2A2, AXL, BACC1, BAIAP2, BCAT1, BCL11B, BCORL1, BDNF, BIRC6, BLTP1, BNIP5, BRINP2, BRPF1, BRSK1, BTNL2, C11orf87, C12orf42, C1orf185, CA10, CA8, CABIN1, CACNA1C, CACNA1I, CACNA1S, CACNB2, CAMK4, CANX, CAPN15, CAPN5, CAPN9, CARD6, CASP4, CBR4, CBX8, CCDC136, CCDC137, CCDC30, CCDC39, CCDC47, CCT8L2, CD14, CD163, CD163L1, CD9, CDCA7, CDCA7L, CDH5, CEACAM18, CELF2, CELSR3, CENATAC, CEP164, CEP290, CERK, CES4A, CFAP65, CHD4, CHMP2A, CHSY1, CIC, CIT, CLCN1, CLEC16A, CLEC3A, CLIC5, CLNS1A, CLPX, CLSPN, CLU, CMPK2, CNKSR2, CNNM3, CNR1, CNTN3, CNTN4, COG7, COL15A1, COL27A1, COL3A1, COL6A2, COMT, COX4I1, CPLX2, CR1L, CRYBG3, CSMD1, CSMD2, CSPG4, CTNNA2, CUL3, CUZD1, CYP26B1, CYTH1, DAB2IP, DAGLB, DCHS2, DCST1, DDHD2, DDX10, DGCR2, DHX8, DICER1, DISC1, DLG1, DLG2, DLL4, DMD, DNAH1, DNAH9, DNAJC6, DNASE1L2, DORIP1, DPEP2, DPM1, DPYD, DRD2, DSCAM, DTNBP1, DUOXA1, DUOXA2, DUSP15, DVL1, EDEM2, EEF2K, EFTUD2, EGFL7, EIF4ENIF1, EIF5, EMC1, EML6, EP300, EPB41, EPB41L1, EPC1, EPC2, EPHA2, EPPK1, EPYC, ERBB2, ERCC4, ERF, ESAM, ESCO2, ESPN, ESR2, EVC2, EVI5L, EXD3, EXTL1, FABP4, FABP7, FADS2, FAM13C, FAM3D, FARSA, FASTKD5, FAT4, FBXL18, FBXL19, FBXO31, FBXO39, FBXO7, FCGBP, FCGR3B, FHIP2A, FHIP2B, FKBPL, FN1, FN3KRP, FOXRED1, FSD1L, FUT9, GABRB3, GAD1, GALNT10, GDPD5, GFOD1, GIT1, GLI2, GLI3, GNAO1, GNB1L, GNB2, GNB5, GPM6A, GPR153, GPRIN3, GRAMD1B, GRIA1, GRIA4, GRID2, GRIN2A, GRIN2B, GRM3, GRM5, GSN, GTF3C2, GTPBP3, GXYLT2, H1-4, H2AC11, H2AZ2, H4C9, HACL2, HAUS6, HAUS8, HCN1, HECTD1, HINT1, HIVEP3, HLA-C, HMGCR, HPS3, HSP90AA1, HSPA1B, HSPA8, HTATSF1, HTR2A, HTR7, HUWE1, IER2, IFNAR2, IFT140, IFT81, IGFL2, IGSF22, IGSF9B, IKBIP, IL36B, IMMP2L, INO80, INPP5A, INSRR, INTS10, INTS6, IQSEC3, IRS1, ITGA6, ITM2B, ITM2C, ITPR1, ITSN1, JARID2, KALRN, KCNH6, KCNQ5, KCNV1, KCTD6, KDM2B, KDM5C, KIF13B, KIF14, KIF18A, KIF1A, KIF2A, KIF6, KLF12, KLHDC1, KLHL17, KLHL20, KMT2C, KPNA1, KRT15, KRT20, KRT25, KRT82, KXD1, LAMA1, LAMA2, LAMA4, LARP7, LCT, LENG1, LHX6, LIAT1, LIMD1, LIPK, LLGL2, LPAR3, LRP1, LRP4, LRRIQ3, LSM3, LUZP1, LUZP2, MACF1, MAD1L1, MAGEC1, MAGT1, MAMDC4, MAML2, MAN2A1, MAPK8, MARK4, MBP, MBTPS1, MED29, MEF2C, METTL14, MIF, MKI67, MMP16, MOBP, MOV10, MPG, MRC2, MTG2, MTOR, MUC17, MUC5B, MUC6, MYADML2, MYBPHL, MYH10, MYH11, MYH7B, MYH9, MYO18A, MYOF, MYOZ2, NALCN, NAP1L2, NBEA, NCAM1, NCKIPSD, NDUFV2, NEB, NFASC, NHERF1, NIPAL3, NIPBL, NLGN4X, NLRC5, NLRP1, NME8, NOS2, NOS3, NPRL2, NR0B2, NR2E3, NR4A2, NRCAM, NRG1, NRIP1, NRXN1, NSD1, NUMA1, NUP210, NUP37, NUP42, NUP54, NVL, NXF3, NYNRIN, OBSCN, OR4C46, P2RY2, PAG1, PAPPA2, PAQR8, PAQR9, PARM1, PAX5, PBX1, PCDH10, PCDHAC2, PCNT, PCNX3, PDCD11, PDE3B, PDE4B, PDE4DIP, PDZD2, PEX1, PHC2, PHF19, PHF23, PHF7, PHLDB1, PI15, PIK3C2B, PIK3CB, PIK3R3, PITPNM1, PJA1, PLA2G12B, PLCH2, PLCL2, PLEKHA6, PLEKHH1, PLXNA1, PMFBP1, PML, PODXL, POGZ, POLL, POM121C, POMT1, PPP1R14D, PRDX6, PRELID3B, PRKCA, PRKCB, PRKD1, PRRC2A, PRRC2C, PRSS38, PRUNE2, PSAP, PSAPL1, PSG2, PSMD2, PSPC1, PTAFR, PTK2B, PTPN3, PTPRF, PTPRG, PTPRJ, PTPRM, PUF60, PYCARD, RAB18, RAD54L2, RANBP6, RARG, RASGRP1, RASSF5, RB1CC1, RECK, RELN, RFX3, RGL2, RGS12, RGS4, RHBDF1, RIF1, RIMS1, RPL5, RPUSD3, RRP1B, RUNDC3B, RYR3, SACK1C, SAFB2, SAMTOR, SAP30BP, SATB2, SAXO6, SBNO1, SCN2A, SCRN1, SDF4, SEC31A, SGSM2, SH3TC2, SHANK1, SHKBP1, SHOX2, SHROOM1, SLC13A1, SLC17A1, SLC19A2, SLC1A2, SLC25A12, SLC26A8, SLC39A8, SLC4A8, SLC5A7, SLC6A17, SLC7A6, SMAD7, SMAP2, SMARCC2, SMTNL1, SNAP25, SNAP91, SND1, SNX19, SOAT1, SON, SORBS2, SPAG9, SPATA22, SPDYC, SPEG, SPIB, SPOUT1, SPTBN5, SQLE, SRCIN1, SSBP3, SSH2, STAC2, STAG1, STAP2, STARD13, STK10, STK38L, STT3B, SULF2, SULT1B1, SYN2, SYNE1, SYNGAP1, SYVN1, SZT2, TAF13, TAF1C, TAF7L, TAF9, TANC1, TANC2, TAS2R3, TBC1D10B, TBC1D14, TBC1D5, TBXA2R, TCF4, TCP11L2, TEKT5, TEP1, TEX15, TFAP2D, TFG, TGM2, TGM6, THBS1, THRAP3, TINF2, TLE1, TLE3, TLK1, TLR3, TLR5, TLR7, TM9SF3, TMEM201, TMEM219, TMEM87B, TMTC1, TNFAIP1, TNIK, TNKS, TNRC18, TNRC6C, TONSL, TOP3B, TP53I13, TPR, TRAK1, TRANK1, TREM2, TRH, TRHR, TRPM1, TRRAP, TSHZ2, TSKS, TSNARE1, TSNAX, TSPEAR, TSPOAP1, TSPYL2, TTC28, TTC4, TTK, TTN, TTPA, TUB, UACA, UBQLN1, UBR5, UFL1, UGT1A3, UNC13A, UNC13C, URB1, URB2, USF3, UTRN, VIRMA, VN1R4, VPS13A, VPS13C, VPS35L, VPS39, WARS1, WDR11, WDR64, WIZ, WRN, XIRP2, XKR6, XKR9, XPO7, XPOT, XPR1, YAE1, YARS1, YTHDC1, YWHAZ, ZBTB40, ZBTB45, ZC3H10, ZC3H6, ZDHHC5, ZEB1, ZFR, ZMYND11, ZNF133, ZNF229, ZNF326, ZNF407, ZNF426, ZNF445, ZNF480, ZNF518B, ZNF530, ZNF532, ZNF536, ZNF551, ZNF565, ZNF607, ZNF721, ZNF77, ZNF804A, ZP4, ZSWIM6
Column: elife-17915-supp1.xlsx-1F-_Disease_Gene_Sets-Schizophrenia_Combined

Paper: PMC5595438 (part 1 of 2)
